Gene lists read by software from the paper's tables and supplementary files (Rummagene). Names were converted to human gene symbols, whatever the organism studied; row order is not kept.

Genes (9): BRD2, BTN3A1, CSNK2B, HSPA1B, MICB, NOTUM, PSMB9, SCGN, WARS1
Column: wjd-16-12-111963.nxml-Table_1-Protein; wjd-16-12-111963.nxml-Table_2-Exposure; wjd-16-12-111963.nxml-Table_3-Exposure; wjd-16-12-111963.nxml-Table_4-Exposure; wjd-16-12-111963.nxml-Table_5-Proteins_genes

Paper: PMC12754132
